Paper: PMC9357191 (part 12 of 28)
Source: Rummagene, which extracts columns of genes from supplementary tables. Genes are given as human symbols even where the study used another organism, and not in the table's order.

Column: cir-22-0040_supplementary_tables_s1-s7_suppst1-7.xlsx-Supplementary_Table_S3-Unnamed_80
Caption: Click here for additional data file
Genes (506): HACD1, EZH2, ICMT, HGF, ZNF233, RRM2, GDF9, METTL23, NEURL4, JUNB, PLIN2, LNPK, LRSAM1, TRPV2, TPRG1L, DHRS11, GNA15, SNX13, PRKCA, BDH1, CLDN19, ADAMTS16, ODC1, HMOX2, OCM, GDPD5, RBPJ, PDZK1IP1, PLA2G4C, NPC2, ANTXR2, KCTD12, SLC22A23, LY6D, P2RX4, DNAJB4, FBXO31, PAFAH2, ST8SIA5, FAM47C, HIRIP3, SLFN11, CREG1, BEGAIN, PLAU, APOC1, SBF2, KRAS, FBXO24, CD163L1, AP2A2, RFTN1, B4GALT1, ZNF652, NR4A3, KLC3, INPP4A, OBSCN, UBE2Z, KDM4A, CAD, TIMP2, TMEM185A, ELP5, IMPA1, SESN1, TTC5, CD99L2, NDC80, SPSB1, MCM10, U2AF1, CACNA2D1, FAR1, RANGAP1, GZMA, EML5, RPS23, CRHBP, NOP2, ANKRD24, C1orf159, TMED8, MELTF, GPRASP2, LRRC72, EBF1, IL4R, SLC25A28, TBC1D24, SH3BP2, MYOM2, ING5, CLIC3, EML3, GLRB, FUT8, TCTN1, GALNT11, CBX7, CTSH, IFNAR1, CTLA4, PLAT, SMPDL3B, CASQ1, HMGN3, AVPI1, APOC2, RHEBL1, CYFIP1, IDH1, FLOT1, NFIL3, LRCH1, SPATA13, GBP2, VCAN, SRR, OAS2, FAM78B, MFSD2A, TNFRSF1B, WDHD1, BDKRB2, RAF1, PRKACB, ZDHHC24, MMP13, RAX, MLLT1, FKBP1A, ZMIZ1, SPATA20, MAP1LC3A, PLK4, CTSA, SERPINB1, HSD17B11, CTH, UPF2, ANAPC10, TPP1, SUSD1, TMEM71, CHCHD7, BCAS2, ABI1, ABCG1, AKR1C2, WDR31, NDFIP1, SPTBN4, NCEH1, ROM1, APP, NATD1, FEV, AHCTF1, AURKA, JAK2, ANKRD12, GYPC, MOGS, EFHD1, AFF1, MINDY1, BIN2, ASNSD1, GTSF1L, DENND5A, CEP89, PINK1, IGLL1, TUBGCP4, SCLY, ACTR3, GRIA1, IQGAP2, LGALS4, STX11, CEBPB, MKRN1, CLN8, LYAR, XTBD1, ARHGEF39, TJP1, IMPDH2, GOLGA5, MRPL55, ABCD4, NFYA, MYL2, ANKUB1, WHR1, TIRAP, MYH2, PEAR1, FOXO3, LTB, CXCL14, KLF10, ASAH1, SLC45A3, MSRA, BAK1, TNS1, TMEM91, DDA1, LGALS9B, RHOQ, CNNM2, PLBD1, CDC6, SEMA4A, WBP1L, RHBDF1, CCND2, POMT2, EDEM1, IGF2, JAKMIP1, UBE2N, RFC5, GSN, OARD1, SERPINB9, TNNI3, ORC4, BLVRB, PDE5A, RFC2, FBXO11, P4HTM, PRPH, EMB, LARS2, PARP11, WDR3, TAGLN2, MAP4K3, CAMSAP2, ZDHHC21, AGPAT5, ITSN1, BASP1, SYT14, CTTNBP2NL, SERINC3, APOL6, SLC1A4, PPP1R14C, C9orf152, RASGEF1B, COLGALT1, PABPC1, RORC, RAP2A, ADPRM, RFX5, KLHL42, SMC2, EXOC2, PHF20L1, GTPBP2, MSR1, PHLPP2, MEIG1, GPER1, ITIH1, SKAP2, ZNF362, METTL17, PNRC1, PHACTR1, CFD, MTMR2, TMEM25, GPR143, SERPINB4, PIP4K2A, ZC3H8, COMMD1, CNR2, IAPP, CD44, FAM86B1, MTM1, PMFBP1, NFIX, SNIP1, SYS1, IZUMO1R, ORAI2, ALDH1A2, EFNA4, GLRX5, CHAC2, BAAT, HSPA5, KEAP1, MUC4, RILPL2, PIK3IP1, KLHDC4, CEP97, FAM13B, PRRT3, TNRC6C, BMP8B, EMP1, RNASEL, ZNF658, HAVCR2, MYO1D, UNC119, LAX1, CACNA1I, CXCR3, ADPRH, GCSH, SMIM3, RBM33, TAT, SSBP2, ATP5IF1, ARFGAP2, TIAM1, CD86, FKBP11, MPO, RIGI, CLCN1, ENDOU, DDX1, MXRA7, KCNAB1, MYO6, RAB19, EIF2AK4, SGK1, IFT80, FAS, SNAPIN, CD200, FLRT2, PDSS1, IFFO2, MYO5A, IL18RAP, ST3GAL6, NTNG2, AURKB, CXCL11, FAAH, ZNF347, RAB3C, NMNAT3, AGFG2, TENT5A, CD8A, TWSG1, MAML2, PID1, FABP4, BBS2, GZMK, NCKAP1, EHD3, MT1A, RDH5, SLC39A3, ZNF182, BTBD1, YBX3, NDST1, DCTN6, PHF1, MLXIP, TSKS, GPR65, SLC39A13, JAK3, PSME1, TECR, CDK5RAP3, CAMSAP1, DNM1, SLC7A2, XYLT1, VCL, TBC1D2B, PGD, DRG1, CPSF7, PLA2G4F, KRT25, PRR15, SORBS3, RAG2, DCC, METTL27, LEMD3, RRAGC, ZSCAN18, SNAP29, CBL, DPYD, LCP2, IL18R1, ACOT9, ZBTB3, SPACA6, CTDSP2, CTDSPL, BBX, CDK12, IFI27L2, TSPAN33, ADRB2, FAM111A, MAPK8IP3, LILRB5, C6orf15, VCPKMT, ADAM8, HIVEP1, ASB2, NCMAP, RAB33A, OAF, TGFBR3, ITGA7, HBEGF, ADK, RHBDL2, CD3G, ARAP2, TSG101, SLC16A6, FGL2, ATL3, NFKBIB, TTC3, ATP6V1E1, PRRG4, AP1M1, AIM2, DZIP1, OXA1L, CFAP206, CKAP4, OASL, TRIB2, TWF1, RALGDS, UBE3C, FCRLA, SFT2D1, CABLES1, TMEM41B, ETAA1, RBM43, TBC1D22B, NELFB, KLHL34, WRNIP1, ST3GAL1, PRRC2C, CD22, EMG1, CDK16, ARHGAP26, NIBAN1, AHI1, TCEANC, PACSIN2, ABCF1, LPAR4, CLCN4, GMFG, SET, MRPL27, SLAMF6, NSMCE1, DPYSL3, F2R, OTULINL, LDHA, MRPL22, RRN3, HBS1L, KCTD10, SERPINC1, YDJC, MBTPS2, DEXI, RAC1, STAMBPL1, TOR1AIP1, TBC1D1, ATXN2, SLBP, GPR18, SH2D3C

Column: cir-22-0040_supplementary_tables_s1-s7_suppst1-7.xlsx-Supplementary_Table_S3-Unnamed_81
Caption: Click here for additional data file
Genes (507): UXS1, NPAS4, GBP4, LYSMD2, CST3, ACAD9, TTK, TSC22D1, ZC3H8, LYL1, SHLD1, TRIM2, NR4A3, PML, SLC35E1, PARD6B, PDK1, SEMA4F, LRIG1, NUDT22, SMURF2, VCL, BBS2, MPND, ADIPOQ, TAGLN2, IRF2BP2, TERT, DOK2, STOM, TNFRSF1B, PIN1, NFE2L3, NOP53, TLR7, CCR5, PHYKPL, SLC17A5, CEP70, KIF21B, MYNN, C2orf69, SNX10, MTERF4, QRSL1, PRTN3, PKIB, LEPROT, PDE4B, KLHDC10, IRF5, GCNT4, WDR62, TDP2, KRT27, F9, RNF122, LDAH, RNASEH2C, TOR1AIP2, MEX3B, TMEM64, ATP23, ITGAE, CLTB, DRAM1, DCAF4, LPCAT2, RRP7A, CDKN1A, KATNIP, G2E3, GZMK, RRP1B, TBX21, MCM4, TGFBI, FTL, TMEM70, IGF1R, WASF2, CELF4, NAV2, STAB1, DUT, BIRC2, POP4, PEA15, DDX17, ARHGDIB, TMEM106C, TRAFD1, COX11, BCLAF3, S100A6, MELTF, VPS29, STX4, KCTD20, TCF12, GALK1, CCR6, ADGRD2, HDAC2, CACNA1G, CYTH1, MGLL, OTX2, MYO1F, COQ8A, MEF2D, CD69, PRKAG2, IFIH1, IFI44L, NUSAP1, HMBS, RERE, NDUFB7, ZBTB7B, CLDN12, TAP2, TTLL12, IRAK3, LEPROTL1, CKAP2L, ZSCAN22, CYP51A1, ACADM, SPINK8, FSCN1, MRPL41, BYSL, MBD2, ASAP1, CCND2, NOP58, RASA1, CDK16, BTG1, ZDHHC9, JCHAIN, RPSA, GSTM4, GPR84, HTR2C, TMEM205, FAM117A, CYTIP, HEXIM2, PLPP2, MACROH2A1, SIK1, GLRX3, CRTC3, SERINC4, SLC47A1, POGLUT1, SHC4, MC3R, UBASH3A, ENC1, CADM2, SLC6A12, EDEM1, ZNF703, MIS18BP1, UQCR11, DNMT1, LONP1, NLRC4, COP1, NR4A1, BHLHE40, ATP5IF1, SEMA4D, CSDC2, CCNA1, UBAC1, GCM2, ZNF566, DAG1, RGS12, GADD45B, IL6R, MED17, PRG4, CHAC2, SOAT2, MAFF, PRELID3B, BTG3, MAP3K6, MS4A6A, GPR155, HSPD1, HLA-B, TEX9, STMN4, RTTN, RHBDF2, PIKFYVE, AFF4, SCRG1, ADAP2, CALR, ADCYAP1R1, TSPAN31, ZNFX1, RBPMS, PSMB9, SLC2A8, SHC3, KLC4, MUC13, UBP1, MRPS31, SUSD1, HSPA14, DENND5A, ZNF622, NPC2, TULP3, OSM, TEFM, CENPU, USP10, DROSHA, GATC, ATP8B3, IL17RE, NME4, ZSWIM6, TMX1, CENPH, FBLIM1, ADD3, CAD, WFS1, LARP4, PLIN2, PRDX4, GLI2, DAGLB, SSR4, POGK, UBE2B, SPMAP1, UNC13D, PTGR1, HIVEP3, HSPH1, SORBS1, DLGAP4, DCK, KIF17, STEAP3, ARMCX1, ARMC2, CTBP2, CIDEB, CCN1, ZNF507, RAD54L, BIRC5, MYCN, FAM53B, APRT, CD79A, SELENOP, SPDL1, SYT11, TBC1D22A, GNG12, TRIM45, SIRT3, NDUFAB1, DHRS3, EREG, GJA10, THEMIS2, GNE, EBI3, COTL1, NIT1, NXPE3, PREB, PRR13, MYO10, JAKMIP2, TMEM109, PTOV1, TNNI1, PRSS23, MAF, UTP3, LRRC40, GPR37L1, AACS, COL15A1, BBX, LPP, MBTPS2, NOB1, KIF14, NSD1, DIMT1, ITGA4, POLD2, PLPP1, CLDN5, REEP4, HYCC1, WWC3, PRKAR1A, C2CD5, ALS2CL, SCMH1, CMA1, PHB2, HRH1, ZNF500, ZNF280C, IFT122, TLE3, IST1, CTSE, RPAP3, RNASE11, TMEM220, REL, ZUP1, SCP2, SHISA2, TOPBP1, BATF, CEP295, CCNB2, TTC39B, MGST1, MARCKSL1, IRGQ, RIT1, TOP2A, CASKIN2, APBA2, BICD1, RFC4, CFLAR, NOC3L, CALML6, MEI1, CD180, HERC3, HBB, RPL7L1, RHBDD2, KLRC1, UBE2M, MBTD1, SMPD4, UBXN6, CCL8, DACT1, SOX4, HS6ST1, ESAM, CLCA2, ADIPOR1, PITPNM2, ID3, SH2D2A, INPP4B, CYB5B, PI4KB, TPD52, RAVER2, GPR22, MEFV, ENG, PSMD13, GCHFR, TLR9, SMC4, MYL3, ACKR3, BMP1, ZFR, CTXN3, POU3F4, SEMA3A, ELL2, RSU1, MTFR1L, RNF220, GHSR, LXN, CD2, SESTD1, CCDC40, WDFY4, PSMB2, TRMT1, NDUFAF1, OS9, ZNF658, GPR35, AREG, SYK, ANKRD55, ZNF394, CLP1, RCCD1, PDCD1, IFIT1, MYH8, PDAP1, HPS6, ENPP2, TMEM14B, TOP3A, SLC15A2, SPRYD4, CSE1L, PLPP5, FOXJ1, TPT1, KHDRBS1, DSTN, TRIM13, BUB3, IDH2, PRKCD, CYP20A1, ITGAM, SNX9, DNAAF10, SRGAP2, REV3L, CPD, KCNN4, RLBP1, PMPCA, SLCO3A1, CCDC18, EXT1, TAF1C, TMBIM4, MAST4, CEBPD, IK, KLHL6, SLC22A17, IQGAP2, CD14, ST6GALNAC2, RHOA, NUDCD1, CSNK1D, CPN1, ITM2C, CKS1B, LRWD1, PPM1H, ADAM33, ATPSCKMT, RNF128, ABCG1, OASL, MMP15, COPZ1, KDM2A, DPYSL2, AURKA, TOM1L1, PLA2G2E, ZNF395, ACP2, C1orf115, SLC38A2, SLC16A10, MVP, ANKRD6, CLMP, IL4R, PARD3, ALDH1A2, PTGS2, FIBIN, HSD17B4, KLHL15, ZMYND11, FCHO2, MBNL1, ZNRF2, MED12L, PLAC8, CORO7, NINJ1, RPL18, SNAPC1, MCL1, DPF1, GLCE, FAM241B, ERAL1, ERLIN2

Column: cir-22-0040_supplementary_tables_s1-s7_suppst1-7.xlsx-Supplementary_Table_S3-Unnamed_82
Caption: Click here for additional data file
Genes (510): CD28, RCBTB1, RABAC1, ATOSB, ELAC2, CMSS1, TNFRSF10D, FRMD4B, DDX3X, GBP4, SLC26A3, MCM3, H4C14, XRCC4, KIFC1, APIP, ABCC1, ACOT7, IST1, NGLY1, RBMX, KLC1, COL18A1, GPR25, GPX1, OSBPL11, CDK5RAP3, ZNF496, MAP3K5, RPLP1, ETNK1, ASB2, GPRC5C, SOCS5, DRG1, JCHAIN, BBLN, DTD1, SLC2A4RG, DDX39B, AKAP5, NIT2, AURKA, IL23R, SLC31A1, CALR3, RTP4, ARHGAP30, EIF2B2, COX16, TSEN15, LEPR, DDX3Y, LYPD4, HGF, SLC4A10, EPHX1, BCOR, MCOLN2, ADM, GALNT10, FBXO6, COL27A1, RFTN2, MOAP1, SCEL, ANKRD44, RUFY1, ZBP1, RAVER2, TNFRSF1B, ENSA, OLA1, SSUH2, INPP5F, EVI5L, SLC16A10, MPRIP, MANF, CAMP, PHTF2, RPS27L, ZZZ3, LDHA, HECA, ADAM7, FRAT2, ASF1A, GALR2, FOXP4, INTS13, E2F6, UTRN, UAP1, SMARCD3, TOMM40, TNIP1, TLR6, SYP, CTNND1, PPIA, IFNGR1, HCN3, TMED10, TMEM267, GTF2F2, SNAP29, TNFRSF25, MFAP3, GTF3C4, PIGH, SOCS2, CD68, LUZP2, TAF8, MAPKAPK3, PNP, SLX4, ZNF668, DVL1, GAD1, CACNA1C, TPRG1, AHNAK, PDP1, RAB17, PPP2R2B, ZFX, HLA-DRA, RPS19, ATP5PF, ALB, DGKA, MRPL19, IFT80, SLC12A2, IL2RB, GCSH, POLG, DNM1, FAM53B, FOXP1, ISG15, TOP2A, ZBTB2, MORN3, GOLM1, RWDD4, TCEAL1, USP2, MKNK2, MTDH, DYRK3, MST1, PIGC, RALGPS2, GRB2, ST13, ARL6IP4, KCNE5, CACNG7, DUSP19, SLC16A3, ANXA1, MRPS25, KIAA1958, H2AZ1, TMBIM4, KLHL9, RASSF4, ATAD3C, SMPDL3A, CERT1, MAP1LC3B, RCN1, PECR, BICRA, WASL, ZDHHC3, TRIM25, SLC33A1, POLR3A, TOP2B, NAV2, SAXO6, NCKAP1, GNG8, NOXO1, CD164, HSPA5, AMPD3, P2RY12, GSR, RCAN3, PPFIBP1, DAPK2, EDN2, OSBPL1A, C4BPA, ITGA2, ENDOD1, GLRX, MRPL23, BMP4, BCL2A1, NPAT, STMN1, MIDN, PAOX, ZNF614, CDC34, SNRNP27, TUSC3, TLR2, RBL2, ESD, CMTR2, CTSA, CCNG2, RPL12, IFT172, TLCD3A, BST2, NDUFA13, EML5, RPRD1B, CMTM6, HEMK1, GJA1, BTG1, EVL, ATP5MF, AP3B1, AKT2, CD53, BCL11B, ZNF837, RPS6KA3, FLOT2, NIBAN3, KRTCAP2, CLHC1, ERRFI1, XPOT, ST3GAL6, ORC1, SPACA4, RPL5, WWTR1, IL1RAP, PAK6, DNAAF1, LPAR6, S100A8, IRF8, FGR, DENND6B, TOP3A, APOBEC2, LYPD3, CYB561A3, GNG4, ID2, ADGRE1, KCNE4, GRAP, ETHE1, MRPL24, HTR2C, TRAP1, NAAA, GAL3ST4, TMEM218, QRICH1, FAAH2, EIF5, TMEM97, PHPT1, CLYBL, PHF11, TRIM44, PTPRO, ATP6V0C, SARNP, SDHAF1, SUN1, MYO1F, PHLDA1, MR1, DONSON, CRCP, MED13L, RAC2, TRIM15, DUS1L, CA13, PARP14, D2HGDH, EFHD1, AGAP1, GALK2, EMC10, USF2, HPCAL4, EHF, SACS, RIOK3, SELL, P2RY13, OSBPL9, NEK2, NEIL1, PRKCI, RNPEPL1, CABP4, BCKDHB, C12orf60, NDUFA1, UBXN11, ITIH5, CHIA, MS4A6A, RAB27A, PROCR, C3, NUDT16L1, CDC25B, PLCXD2, TSLIG1, SLC19A2, NHERF1, CBX5, PRKCZ, PAICS, SOX15, CFAP92, GPM6A, TRIQK, SGK3, FMO5, MACROD1, NCKAP1L, FSHB, ECHDC2, GNA13, DSP, PIDD1, LHX9, RANGRF, SPOP, VMP1, HSD17B6, AMPD2, PPT1, APPBP2, NBEAL2, GCNT1, CBY3, UIMC1, TDRD7, TLE1, CCL4, MDN1, NCAPG, GLCE, LPIN1, NPR2, HOXA7, ULK2, YPEL1, NR3C1, LACC1, ITGB1, PEMT, NUMA1, WDR3, TMEM140, ARHGAP29, CLDND1, ZBTB43, CD300LD, SF3B2, MRPS12, BEST1, BEX3, ANXA5, BCL2L1, FUCA2, ATP7A, DSTN, PON2, MYRIP, MDFIC, CDK17, MRPL41, MGAT5, SLC6A16, FHL5, MEGF8, WDR83OS, IRF4, CDC6, TMEM170A, LAG3, TMEM74, PGM1, KPNA1, PIK3R3, MFHAS1, KRAS, COMT, ADGRG3, GABARAPL1, LARS2, HAGHL, GRIA3, SHKBP1, GRINA, RABGGTA, ZDHHC21, TVP23B, DCTN5, PSMD10, ESRP2, DENND2B, ABCB7, ST8SIA3, NDRG3, DDX21, DNA2, RNASE6, SERPING1, PROZ, PPP4R3A, CHD3, SMIM14, FAR1, DCLRE1B, SUGP2, ITIH4, IFITM3, NDE1, NDRG2, SMC2, BCL2L11, CFDP1, CRMP1, KLRG1, KALRN, SERPINF1, DBP, APOL1, GBP6, PTRH2, KCNH3, PCDHGA8, PHF13, NAA10, MNT, NME2, GNPTG, CIAO3, CCR4, LSM14A, TMEM79, GSTT2, AP1M2, CD96, KLRF1, ART3, IFI30, TRIP13, CXCR5, PCED1B, SMCO4, RPS3A, KLRC1, LYN, SUMO4, GTF2A1L, NHLH1, GLIPR2, CAPG, UBE2W, NEIL3, EIF3I, TOR1A, PLA2G6, FNIP1, RAB30, SBF2, KMT2A, CDC42SE2, BDNF, PTGER2, ZDHHC6, UQCR10, AZIN1, RNF149, ARHGEF12, MARCKS, PSD3, SPMIP7, MANBAL, ARF3, HIPK2, ERAL1, ANKH, KLF6, SPP1

Column: cir-22-0040_supplementary_tables_s1-s7_suppst1-7.xlsx-Supplementary_Table_S3-Unnamed_83
Caption: Click here for additional data file
Genes (507): SPMAP2, STXBP5L, SYTL3, NDFIP2, TMEM140, PTCH1, SUGP1, EBAG9, UBE2J2, NKIRAS2, SLFN11, COL23A1, SPRYD7, CACNG1, ADAM8, SLC22A4, CTSK, NDUFAB1, IGSF9B, HSPA4, RIOK2, TMEM219, S100A13, ANTXR2, CX3CR1, BCR, TM4SF1, CAST, SEL1L, CYLD, PRMT5, SLC16A7, PEBP1, IL10RA, CDK17, CNPY2, GPANK1, GAS1, CHAD, BST2, CASP4, DLAT, INKA1, PRDX2, ST13, FLRT3, ACADL, TMED10, GRIA3, TRMT10C, CBLB, SERPINB4, SUCO, BTBD7, DAG1, AK3, MZT2B, PSMD9, PHF23, INO80D, RASA1, THOC7, ZC3H13, CHRNA10, LYL1, FARP1, FANCM, AQP9, JAZF1, EFHB, PTRHD1, MARK2, DARS1, IER3, ADAT2, ATP13A1, FOXR1, IFIT2, TNFRSF19, ABTB3, TOMM70, PON3, CRLS1, EXTL3, CETN1, DDC, SLC29A1, CXXC1, SHCBP1, LGALS9B, ST6GALNAC2, DDX39A, CROT, PNRC1, MYO7A, ADORA2A, BDKRB2, POLR2D, ZKSCAN3, CAMK1, CISD2, MED31, RAD9A, DFFA, MBOAT7, CX3CL1, PLCXD2, ZBTB35, IFRD1, ARPP19, RERE, PISD, CNOT9, H2AX, RUNX2, KLF10, ARID5B, DCAF5, UNC45A, RNF128, CNTNAP1, OLIG2, ZNF207, CAMTA2, F2RL3, TMEM141, IFNG, SLC27A6, UPP1, ACTR1B, TAX1BP3, MCTS1, TIMP2, CCNG2, CLASP1, CTBS, HLA-B, TNFAIP3, C4B, HMGB2, ABCC3, DMBT1, H2BC5, NRG2, PLIN3, JARID2, EHD1, MOAP1, TRMT1, SLPI, KCTD12, CCDC186, CERS4, PCLAF, PLAG1, HACE1, LPL, FGL2, SLC47A1, RAB42, MRPS14, TMEM252, HCK, RALGPS1, YES1, RNF135, PHF21A, DES, TES, SGTB, IFT54, EFCC1, SLA2, HOXA1, PPARGC1B, NUSAP1, TRIM27, ACOT8, ABCC5, ZNF239, PFN2, EXTL2, POGLUT3, GALNT2, STOML2, BHLHE41, LDLRAD4, MAPKAPK2, ADRB2, PHC2, SAA1, TNIK, GPATCH4, CEP72, DGUOK, CKAP2L, CXCL1, PUS1, WASL, CC2D1B, H2BC13, STXBP3, RILPL2, ST3GAL5, MAD2L1, PRDM1, TNFRSF12A, MARVELD1, ICAM1, GCH1, UHRF1, FBXW4, GLOD4, PJA1, FAM234A, ANKRD26, SLC35F2, TBC1D32, GAB2, LLGL1, AFTPH, SF3A3, HDGFL2, RB1, RACK1, PTGR1, GALC, IQGAP2, OTOG, CABCOCO1, TRAPPC9, MBTPS1, CDC14A, GGTA1, ADCY3, HPRT1, FLT3LG, F2R, MSL2, TSPO, C9orf78, PRUNE1, STBD1, HOOK1, NSMCE1, TRIM36, PJA2, PBX3, PROCR, E2F8, SH2D4A, CD5, FBP2, CENPI, ORMDL2, SMC6, TACC3, HLA-DOB, RUSF1, MBNL3, ZSCAN16, METTL22, OBP2B, RESF1, KLRD1, CR2, TBC1D14, LTC4S, OLA1, PHB1, RAB22A, TUBGCP4, P2RX4, TFDP2, SH3BP2, MAX, CYP2J2, GP1BB, MELK, MIDEAS, TMCO1, TUBA3C, H4C3, STARD10, PGAM1, ESPN, RBM17, DCST1, ENC1, TCEAL9, IFI44, TIPE2, THUMPD2, C19orf38, CTBP1, ITGAE, ATP5MC1, SLC8B1, HSPBP1, STAR, ANTKMT, GALNT3, NPC1, GGACT, C9orf85, COQ7, GCSH, TCF19, RAB7B, LY86, VANGL2, DHRS1, TSPAN13, RPN1, POLQ, KLHL24, FBXL7, KLF4, DTL, CUTA, SDF4, CAV1, RAD18, ABO, ZMYND11, CENPM, PRSS12, UBXN8, COQ10B, CENPQ, TMEM71, NPVF, CCM2, ZFP42, EFNB1, MPEG1, MTMR9, DRG2, UBL3, EIF3B, CATSPERZ, PA2G4, RAB5B, PLA2G6, ZFYVE27, ARHGAP26, ABHD4, POPDC3, BID, KCTD6, BTG3, CCR7, LETMD1, TBX21, VAX1, LYST, SLC12A4, OTUD5, ANO9, ERF, EPN2, ASF1B, DENND11, PRIM1, CALHM2, ADH7, TAAR1, ERN1, ING2, GTF2I, ANK3, POLM, SLC25A10, PRR16, PGK1, EIF2AK3, CAPG, GIMAP4, KRABD1, TUBG1, AGPAT5, TOM1, DNMT1, CST11, SLC49A4, AP2S1, ANXA4, RCN2, KPNA2, DAO, EVI2B, METAP1D, AASDHPPT, POFUT4, PLEKHB2, SNX2, SFMBT2, CD83, E2F4, PIGA, PLEKHA1, CDKN2A, PIM1, TAF11, AVL9, RHD, ZYX, HHEX, ZNF296, CAMK2A, NCF2, NAA50, RTN4IP1, SNX19, ACTN1, RRP36, RASGRP1, MAP7D1, TXN, FGF10, GNPAT, GPR183, SRPK3, GRIN2B, OTOF, IL9R, NAPSA, RAB4A, NKAIN4, USP24, CYC1, CMAS, HDHD2, SLC35A3, MTFR2, IREB2, ITM2B, DNAJC27, ALAD, BMERB1, BCL7A, CAMK2N1, MAP3K8, CERK, TMEM80, GCAT, ECI2, RHOQ, ALDOA, NOP58, SYT7, VASP, ARMC1, MAN2A2, P2RY14, FAM117A, ASB5, CRYBG3, OAZ1, CEL, PTTG1, C12orf75, FHDC1, COG6, MCTP2, CYP2S1, PRMT6, FAABTP, POLG2, YBX3, FGD4, DGKG, DDX21, ADORA3, ACOT2, CHMP5, HOXB9, IFI27L2, MRPL21, TTR, SELL, PKNOX1, LARP1, TUBB2A, SAPCD1, PYGL, KCNAB2, GABARAPL2, PHF1, PTGES3, NOL7, COX5A, MEFV, LMNA, ACTN2, IL12RB1, CDC123, NCAPH, RIGI, FAHD2A, ARF5, FBN2, ZFC3H1, LECT2, CALCA, BCL6, BCOR

Column: cir-22-0040_supplementary_tables_s1-s7_suppst1-7.xlsx-Supplementary_Table_S3-Unnamed_84
Caption: Click here for additional data file
Genes (512): PIP4K2A, MAGI3, NPHP1, AP2S1, TXNIP, ASF1A, CXCR3, PROS1, ITGAE, MCOLN2, ELOVL5, RALGPS2, DCLRE1A, ACSL5, SERPINB9, SLC30A4, PEX5, ALKBH5, ANGPTL2, NOS2, NIN, PLEKHA1, CMC1, PLEKHG6, SAMD9L, BIRC3, NCOA1, DUSP10, CLIC1, RND1, IFNA16, TUBB3, SPTBN1, NMI, CCDC47, SUPT7L, ATAD5, FTL, HINT2, HOXA3, DRD3, GPR34, MAPK14, KCNA2, PRMT2IP, SPAG4, MAP7D2, MXD3, FIGNL1, TSPAN4, AKT1S1, NBEAL2, CRTC2, CRLF3, CYP51A1, CREBL2, MAP2K5, IFIT1, UBAC2, NAE1, SERPINA12, UBR4, IPO5, EAF1, VMAC, RNASE6, MAN1C1, R3HCC1L, CMBL, AHCY, KAZN, PCYT2, BSCL2, DOP1A, XBP1, CAV1, EBF1, CTSH, CARD9, TCF7, ATP5PF, ITPR2, P3H4, TCEA2, RAPGEF5, ARID5B, C1QB, QPCT, RANBP1, IRF4, BCL7C, ALG3, TGM3, PRELID3B, KANSL2, DDT, CAMK2B, DTX3L, APOA4, IL2RA, RAD51AP1, PIM2, SIRPG, RAB33B, ZNF670, TNFRSF11A, IDH2, CCL23, MMP13, KRTCAP3, FAM162A, ADGRL2, CHST15, LMNTD2, ACOT7, OXSR1, IQGAP1, KDM5A, ENPP1, TUBG1, YPEL1, MTPN, STK36, DNASE1L1, TRPC1, APBB1IP, SAP18, DIAPH1, DOT1L, CA12, ADNP2, ARMCX2, PSME1, MRPL4, AKT1, CCHCR1, FLI1, GRAMD4, PHLPP1, CD248, HTR1A, LPCAT2, NUSAP1, METAP1D, ANKH, SYT8, OSBPL3, KPLCE, NMT2, NECTIN2, MPP1, MGAT1, ACAP1, MRS2, CDH1, UBE2D3, ENO2, FCER2, CRELD2, CR2, ETS2, ZNRF4, CCR7, DDX41, TMEM81, ARL8A, CLDN3, CD40, DNAAF1, IRF8, IGSF6, USP2, F7, FKBP4, ANGPT1, PPP1R15B, HTR2B, KLHL21, KCTD16, CHCHD4, TTK, TMEM179, KYAT1, ADPRM, CUL3, HSD11B1, SPAG16, S100A4, FAM13B, RUSC1, RNF170, ZNF490, STK38, TFDP2, USP34, DNAJC9, EMC4, SAMSN1, CLTB, HDLBP, GMNN, RNF17, ZNF407, LPIN2, SGK1, UNC119B, CEP15, TNFRSF13B, TRIM47, MYH2, GRAP2, UPF1, RFC5, SGCG, ABRAXAS1, CGAS, KGD4, RAD9A, EPHB6, ERMP1, FMN2, SYCE2, CFAP70, APEX1, GMDS, SLC45A3, HABP2, PTTG1IP, SERPINE2, TRIM65, SMCHD1, PSD3, GEMIN5, MACROD2, CFAP97, BMF, SLC2A3, TUFM, ACIN1, CCL4, PEX11B, TULP4, MTM1, BCORL1, PDIA2, MIX23, C12orf75, CPD, TXN2, CD48, THADA, MYBL2, EPPIN, CYB5R3, TPST2, NIF3L1, C16orf90, TTLL3, TAF10, DNASE1L3, MECP2, STX12, FABP2, ERCC1, RCC2, SLC24A4, ACTN4, PPP6R1, PRMT6, GP9, CLEC2B, EXO1, SPR, ZDHHC6, CUBN, CARS1, HEXA, LACTB2, CDKN1A, NGRN, HK1, CAMKK2, RNF32, STAMBPL1, IL9R, GPC3, ACOXL, GGT5, HNRNPA3, C19orf33, IRF7, UNCX, PSME2, PARP12, F2RL1, SMPD1, PROB1, FBXW4, CSDC2, LMF2, S100PBP, POU6F2, ZBTB18, SFMBT1, TCF4, MYO1C, ZFHX3, MEPCE, COPRS, CCM2, RFX1, TPD52, CYP2S1, CAPN7, METTL13, CHRNA4, CD247, HLCS, RAB27A, BCL2L2, THY1, CD81, SLC44A1, PRKAA1, RNASE4, VASN, POLD2, LAMTOR4, SCML4, AUNIP, KIAA0232, ESAM, SNRK, NKRF, LMNB1, CD93, LCK, GGA2, AOPEP, TASOR2, ADAMTSL5, TRDMT1, EFNA4, ZNF638, RALBP1, CDCA3, LGALS3BP, MCF2, ZPR1, MFAP1, NACC1, YIPF3, GRK1, WDR53, SIDT1, CMC2, PDXDC1, CAMSAP1, P4HTM, MAPKAP1, CEP41, PIK3CG, ECHDC2, DNAJB12, ETFB, TOMM70, SYP, ZBTB10, MAD2L1, RIPK4, KAZALD1, CCKBR, CARD16, ZSCAN12, LRBA, GJB2, ST3GAL2, ERN1, MRPL18, RWDD3, MRC1, DIPK1A, CUL1, ACVR1, NUP133, SEC13, PAQR4, ODC1, GET1, LAG3, CAST, MRGPRF, SLC52A1, TGFBI, ZSWIM8, TNFRSF4, RACK1, ARHGAP19, SPTAN1, RNASEL, NUDT19, ASF1B, GBP3, PSMB10, UBTD2, CABLES2, MRPL17, COX6A1, RALGPS1, P2RY13, PDHA1, HSPBAP1, POLE3, CCDC136, SPSB2, ACKR3, RAPSN, STX6, IDNK, SH2D2A, BRDT, ELOVL2, PUS1, ELL, PLOD1, TNFSF9, PHF10, CAMK1D, LPCAT1, SCP2, TUBA3C, FBXO33, CIT, LRRC15, DBT, CHODL, TMED3, RBM43, P2RX4, GAB3, DHRS11, B3GNT9, ENOPH1, NRIP1, DBP, TUBA1A, ZBP1, NDUFB7, ARMCX1, TXN, EHD4, TBX5, C16orf54, PRIM1, CHN2, CAD, COA6, USP3, NOP58, CHPT1, ARV1, SWAP70, RPS4X, EIF3J, KLF3, PCLAF, SH3PXD2A, RNF141, CCND2, MRPL30, URGCP, TK1, UVRAG, KRT26, PNPLA8, CLDN7, GREM2, SPRED1, PLD3, CEP83, PNCK, TMEM42, MYCBP2, TCF19, FAM241B, VEGFC, TTC14, GLOD4, RXRA, ETV2, FXYD1, TNFRSF1B, RNF19B, NNMT, PDLIM1, RASGRP2, ARHGAP5, STARD3NL, EXOSC8, CFAP410, TBX3, SMPDL3A, PARP3, MGLL, HADHA, SCYL3, EXOC3, DDIT4, RRM1, ADAR, PCBP4, CERS6

Column: cir-22-0040_supplementary_tables_s1-s7_suppst1-7.xlsx-Supplementary_Table_S3-Unnamed_85
Caption: Click here for additional data file
Genes (507): MGP, WDR76, HS3ST3B1, CCRL2, BRIP1, PCNA, SRSF6, ITGAX, SMARCD3, NIPSNAP2, TARBP1, BACH2, CISD1, TYROBP, RNFT2, INPP5K, IFIT1, E2F3, UNC119B, RTN4IP1, SMARCA1, MMD, ERN1, CCNL1, SOWAHC, TOMM70, TMEM245, FRMD4A, HEXB, URB2, NUP50, NSMCE1, SAE1, GMNN, NABP1, PRF1, SNX13, NXF1, PDLIM7, KIF22, CDK1, HAL, HARS2, AGGF1, CKS1B, GPR22, CLEC6A, MED12, NKAIN3, APPL2, SPON2, SFXN4, PCSK5, CDC42BPB, PRELID3B, GLUD2, NPC2, TBX21, ZBTB1, ZRANB1, PTBP2, HOXD10, CDK5RAP2, GPR137B, MAP4, ARPC1A, GDI1, GABRA2, RPL30, ARRDC4, RNASE6, PHYH, PCDHB11, CRYGD, GPR18, ARHGAP10, LYN, TNF, FAAP100, EPPK1, MTX2, TALDO1, IFT81, NDOR1, GZMM, FARSA, LYPLA1, CDC37L1, SEC61B, TRIM14, TCN2, CASP1, GLO1, MPC2, SACS, UQCC6, NFE2L2, MRPL20, PTOV1, COQ8A, KLHL12, ADM, CFAP96, RGS17, SMU1, PRKAA1, MTHFSD, CCND2, LOXL2, JPT1, PUM1, RFC2, DYNLT2B, GLA, CARD10, SQLE, EHD4, MAFF, PADI2, FMOD, FCHSD2, TAF15, SEMA4F, UBN1, NFKB1, POMP, ZNF710, KRT78, COPZ1, CKAP2, SERPINB9, GBP1, MPPE1, ZKSCAN3, TRAF5, NFIC, CHPF, CRK, SLC12A7, MYO1C, ZNF213, RBM47, RUFY1, HERC4, NAV2, MPP2, AKT1, BHLHE40, CEL, WLS, SMAD3, HPN, TMX1, TOP2A, ADI1, SNRPE, ACADSB, PEX11B, KCNJ11, TP53BP2, MYLIP, PIGN, TIMD4, RTL4, UBE2J1, MYO9B, BNIP3L, PPP2R1B, ZBTB10, PABIR2, INPP5B, DYNLRB1, PHLDA1, FXN, TNIP1, MAP3K8, KMT2A, PIK3IP1, SOCS2, JAKMIP3, STAT5A, ADCY9, SRSF5, PTGES3, MYO1G, GABRR2, MRPL23, FKBP5, SLCO3A1, DTL, QRSL1, B3GNT4, TRAF1, LEPROTL1, MAP1LC3A, GNA14, GALE, ATG101, CASP4, NDNF, PYY, PIP4P2, MUTYH, RIPOR2, GOT2, TFF3, MORF4L1, PSMG3, F13A1, HCK, MRPL33, TRAF3IP3, DLGAP5, CDC42EP2, HTR2B, LMO2, EDEM1, NOTCH3, MMEL1, BMP2K, FGR, MANEA, NDEL1, PLCB1, CLDND2, LDHAL6B, AQP6, TBC1D12, POC1A, SH3GL2, SH3GLB1, BKGD, POLD1, NRM, ADAM20, PPM1E, MYB, MPP1, SYF2, HLF, RRM2B, TPI1, POLR1B, SLC40A1, PASK, PROX1, BZW2, GAL3ST4, PTTG1, KCNQ1, KLF3, FABP5, ZNF331, SPOUT1, SFI1, GAS6, LRP1, CDC20, LRIG2, DPF1, CER1, IPO4, CORO7, XPNPEP1, CCDC152, CHPT1, IL12RB1, TIMM8A, CYB5R4, KCNA3, CAMLG, GTF2H3, TMTC4, KLHL6, SAP30, TAF1, AANAT, AGRN, HNRNPH1, MBTD1, CAPN10, ZNF557, MRPS22, TJP2, CTC1, HMGCR, CRAMP1, UBE2D3, PMM1, NDC80, DHX36, CHRNB2, C5orf34, CKMT2, FAM199X, KCNE1, GBP4, CAB39, APP, SPMAP2, PRKD2, TMEM158, DUSP15, IFIH1, RTEL1, WARS1, SAR1B, C19orf53, RHOBTB1, DYNC1LI1, ETFBKMT, ENPP1, PSMD6, SYAP1, PLEKHA1, BCL2A1, GANAB, XIAP, FOXO1, SYNGR3, KDM6B, GREM2, LMO7, RPL27A, HERC5, C6, CASKIN1, ARFIP2, ZNF335, MBOAT1, COLGALT1, MROH2A, TNRC6C, RASA1, TOLLIP, SH3BGRL, PCDH8, CEP290, RWDD4, PRDM15, STK32A, NUCB1, VSIR, SNX18, NBL1, CCDC70, SIT1, ELL2, GSAP, AP4S1, NQO2, SYNPR, CTCF, PTPRF, UGCG, TPST2, GNG3, FAM91A1, PCCA, ATP1B1, CASK, LRRC14, TOM1L2, IL1R2, IFNAR1, FAM162A, FKBP14, NFKBIZ, MBTPS2, TRAF3IP2, OSGEPL1, TMEM220, RAPGEF4, EXT1, MIS18A, MAT2B, PTX4, SUN2, CBR1, ADCK1, CTDSP2, CDC123, CD2AP, CXCR5, LIMD1, ANXA2, ARL6IP5, MAP4K5, RNF175, NEK6, TENT5A, IFI44, MSH6, FUT8, UBXN2B, HTRA1, BLNK, SATB1, MLXIP, ALCAM, FCGR3A, OPLAH, TMPO, SPIB, CXCL16, RPL23A, KLHL18, UMOD, GCLM, ZEB1, CENPQ, SFRP2, SYT10, ADAM12, TUBA1A, GOLGA2, RRM2, SELPLG, PRG4, INTS3, ANKRD13D, SDF4, CHEK2, CNOT2, PHRF1, RBM15, SLC9A6, LY75, FASLG, PRC1, KGD4, PIN1, MZF1, UAP1, ATOX1, TRIM38, SIDT1, SGMS1, MED1, RPL39L, RNF135, KCNN3, IRF9, PDCD2, RASAL2, ACTL6B, CIMIP5, TENT5C, FSAF1, PDE4B, GCH1, SLAMF1, STAT2, CCT6A, STX12, CAMK2N1, TOPBP1, FGF1, MITF, HIF1A, PKM, GINS1, KRT86, USP21, OAS2, DCAF17, NR1H3, PIK3R5, C12orf57, KCNG1, NHEJ1, CNPPD1, TBK1, AIMP2, SNX5, NTN5, NFIB, AGK, UNKL, NDE1, TIMM44, PPP4R1, TXNDC5, LY9, SV2A, SMARCD2, RANBP6, MED11, MAGEH1, YWHAQ, C9orf85, PMPCA, MPLKIP, CTDP1, WASHC3, CYB561, FRMD4B, CRIM1, TDG, ST6GAL1, TMEM39B, EMP3, BARX1, SLC39A14, SCAI, MAP4K1, ZNRF1

Column: cir-22-0040_supplementary_tables_s1-s7_suppst1-7.xlsx-Supplementary_Table_S3-Unnamed_86
Caption: Click here for additional data file
Genes (509): CTNNB1, PIP4P1, BZW2, LNPEP, SPINK2, BATF3, JARID2, OSM, HAUS3, NNT, ST8SIA6, RCE1, EMC8, FLII, MICAL1, ADH1A, LIPA, LAP3, SHISA5, HNRNPH1, SLC19A2, TNFRSF18, CCDC33, SLC25A13, AP1M1, GEN1, ZNF100, CAMLG, ARHGAP30, POLR1H, MRPS16, JMJD6, GCAT, RAB3GAP1, SLAMF1, FDFT1, BCL10, LDLRAD4, NLRP13, H1-5, TXNDC17, AFDN, TRMU, EXTL2, PRR5, EIF1AX, HSD17B7, AP3B1, RNF122, FAS, NCR3LG1, MDFIC, HMGB2, PLCG1, MRPL30, MINDY1, STK25, LMOD1, CYP26A1, TRIM68, ELN, ERP29, SPC24, LYSMD2, IBSP, LXN, GAPVD1, SYT12, TENT5A, AKAP10, PLXNC1, MRPS22, TMEM91, GLRX, IL15RA, CEP164, PTPRO, RYR3, RPAP1, TM6SF1, THAP7, RFXANK, SERPINC1, MSRA, COXFA4, U2AF1, RNASET2, ZCCHC10, GRINA, FXYD5, ACAD9, PRP4K, CGGBP1, CENPA, IL9, TOM1L1, CAAP1, PRSS16, NRF1, TMEM131, PKIB, TMEM163, DENND1C, TSPAN12, MOGS, ZNF540, IDUA, ANG, CISH, TIMM17B, ZNF578, UBL3, MAP2K2, ST6GAL1, KIF22, IFT80, NEURL2, RAB17, NDUFS7, SNX9, IL16, IPCEF1, UBXN11, IFIH1, IPO5, NUDC, SLC49A4, DACH2, RAD54L, IFNGR1, FBN2, CNP, TENT5C, IL6ST, MRPL41, ATG12, PALS1, PDGFRB, TRMO, S100A12, DBNL, S100A11, AP1S2, SMPDL3A, POLR1F, DNAAF10, LAIR1, MEF2C, CENPM, GBP7, EPS8, DGLUCY, AKAP5, MRPL45, RMND5A, KRIT1, TIPIN, CD300LG, GBF1, CFAP20DC, FZD2, SH3D19, NFATC1, SERPINB8, KIAA0930, DUSP2, AQP3, SCAF4, IER3, CRELD2, SLK, TLR2, SORBS1, LRP8, IGSF9B, ZDHHC13, LIME1, DSG3, AP4B1, PKP4, CARHSP1, ZNF319, CNKSR3, TDP2, SLX4IP, FURIN, SMC6, PCYT1B, CACNA1A, EED, NDUFS8, HACL2, ADRB2, DNAJA2, TRPV4, PKP1, DTL, PLCB3, PLEKHA1, PDCD2, LDLR, TRPS1, UGDH, DCTN4, NDUFB6, NOL8, TDRD7, RPAP3, SIK3, CYB5R3, TGDS, HSD17B11, PRKAR1B, UBE2D3, CD68, CCDC172, RNF157, ARHGAP31, CBY3, NR1D2, METAP1D, CNGA1, SKP1, TGFB1, CD96, ODF2, CLK2, SYTL2, PSMG3, ZNF185, SSBP2, ZDBF2, ZYG11B, GNAO1, ABI3, VASH1, MYD88, TPGS2, CREM, PREX1, GNG2, PXYLP1, PRPS2, GUCA1A, HCN2, SHLD1, ALKBH7, PIK3IP1, SRGN, GLT6D1, NABP1, ERN1, POLDIP2, PPT2, HEXA, NUDT16L1, FKBP15, IL6R, IGF2R, CTBP1, RBM5, AIF1L, SLC25A12, HSPE1, LDHAL6B, BHLHE40, DCAF12, MMP14, KLF16, MTMR4, PFKL, NUDT1, DYNC2LI1, KMT2A, TMEM97, GMPPB, RPLP0, GRHL1, FBXL12, GGT1, AGFG2, IL36B, LTBR, VAPA, POLG, PINK1, NRG1, IFNGR2, CD82, CDKN2C, GPI, SP110, USF2, ZBTB11, THBS4, RFC5, RNF181, KCNK5, SUN2, LBH, IDH3A, BCOR, FGD6, FCER2, TRIB2, C1S, REPS1, PHF1, SOCS2, GPBP1L1, BDH1, BORA, ANKRD46, IER2, ACTB, MRPL18, DIXDC1, ANKRD10, NCKAP1, IL17RC, PSMB7, CBLB, TRPM2, COXFA4L2, TMEM176A, MSS51, CEP15, CAMSAP1, ADGRL2, METTL9, TAF6, SLC4A8, PIP5K1C, UPB1, PRX, LETM2, IQGAP3, G3BP1, SRSF7, CHCHD10, KHK, SLC44A2, DEGS1, CNST, CKAP2, TIA1, SMAD5, CD1E, ERLIN1, CBR1, GM2A, ATP5F1B, GRIA3, GAL3ST2, GATD3, ZNF3, GCSH, GIMAP4, MRPL33, ATF1, ACTRT1, GOLPH3, PTGR1, DLST, THOC6, IKBKE, LDHB, TMEM208, ADPGK, DMPK, WDR41, TIPE1, RNF144A, MGST2, RRAGA, NEFH, HCLS1, PLAC8, HOXA5, PDE2A, CD109, IRF7, PRKAG1, POMT2, VIM, TSPO2, SLC16A11, CCRL2, TAL2, CRLF3, SYCP1, SLC30A6, BLOC1S3, SUCLG2, EFHD1, MXD1, FCGR1A, CA5A, H2BC13, DEGS2, CD177, PLP1, DENND2D, EEF2K, NPC1, CYTH1, MBP, CLCN7, MKRN1, HRH1, SLC27A3, CALD1, VAMP3, GNG4, UNG, LARP4, IFI44, MCM8, F9, C3AR1, STRADB, TWSG1, GALNS, EEA1, NRK, DPEP2, TTC17, SAMSN1, FKBP8, CACNG7, PRELID1, PEA15, ROS1, NDN, GCDH, FHOD1, RNF139, CELF6, TOR1AIP2, COQ7, CSF1, BST2, ELOF1, BARX2, TCF12, ADI1, SHF, LAMTOR5, ABCC9, RGS11, INHBB, NOL7, CASP8AP2, SNRK, SLC26A2, RRP1B, PRRX1, PDP1, TRIM13, PPP2R2B, NF1, NLE1, KCTD12, NXT2, KCNK12, TBC1D23, TAPT1, AGTR1, ESCO1, CFC1B, COL4A1, IL10RB, FADS1, BORCS7, DNMT3A, STAT1, SLC22A15, SUOX, C1orf54, ID2, SMURF2, CUTC, APPL1, CFAP36, SMOX, ACSS2, GZMA, CAT, ZZEF1, FMOD, PIK3CG, PSD3, BTG2, FCGR3A, GPHN, ARHGAP15, TFPI, EXOSC7, SLC29A3, TIAM1, LAPTM4A, PJA1, GFPT1, EFNB2, CCL22, RINL, KIF21B, CREB3L1, SDHAF4
